Source: Rummagene, which extracts columns of genes from supplementary tables. Genes are given as human symbols even where the study used another organism, and not in the table's order.

Genes (8): GAPDH, GPX4, PRDX3, SIRT3, SLC7A11, TFRC, TJP1, TOMM20
Column: Supplementary_Data2.pdf-0-Name

Paper: PMC12512527
